Paper: PMC11050661
Gene lists read by software from the paper's tables and supplementary files (Rummagene). Names were converted to human gene symbols, whatever the organism studied; row order is not kept.

Column: ijms-25-04495.nxml-Table_1-Regulated_DEGs_Gene_Name_Abbreviation
Genes (43): REV3L GAD1 KCTD11 KITLG GADD45B INHBA AGT EMX1 ICAM1 PLK3 MMP9 EBI3 IL1A IL6 FAS MX1 LIPG TFEC CDKN1A CCL2 CCL20 SERPINE1 CD274 CXCL8 F3 PTAFR TRAF1 PGK1 GADD45A ALOX5 BAX IL1B NTN1 JUNB CARD11 CCR7 SNAI1 SOX9 PDGFB ADAM19 BCL2A1 ENO2 CCL28
